Source: Rummagene, which extracts columns of genes from supplementary tables. Genes are given as human symbols even where the study used another organism, and not in the table's order.

Genes (6): PRDM12 PRDM16 PRDM4 PRDM5 PRDM7 PRDM9
Column: genes-09-00391.nxml--SYMBOL
Caption: hormone agonist (GnRHa) (logFC = 1.68, p = 2.2 × 10−4, FDR = 0.0014), (**Table 2**)  Log-transformed fold-changes (logFC) in the expression of the indicated genes in high infertility risk patients before and after gonadotropin-releasing hormone agonist treatmentPRDM4PRDM5PRDM7PRDM9PRDM12PRDM16

Paper: PMC6116052
